Source: Rummagene, which extracts columns of genes from supplementary tables. Genes are given as human symbols even where the study used another organism, and not in the table's order.

Genes (16): VEGFB, CDNF, DCBLD1, SCMH1, CFAP298, LINGO2, PTEN, CTNNA2, PTPRN2, METTL9, IKZF2, FITM2, ABCC4, VNN2, IPO11, ABCC3
Column: Table_1.XLSX-Table_S3-Unnamed_1

Paper: PMC11449853
